Source: Rummagene, which extracts columns of genes from supplementary tables. Genes are given as human symbols even where the study used another organism, and not in the table's order.

Genes (5): ALOX15 CLC CYSLTR2 HRH4 SMPD3
Column: 00909-2023.nxml-TABLE_2-Unnamed_0; 00909-2023.nxml-TABLE_3-Unnamed_0

Genes (6): ALOX15 CLC CYSLTR2 EHHADH HRH4 SMPD3
Column: 00909-2023.nxml-TABLE_4-Unnamed_0

Paper: PMC11299009
